Paper: PMC4007559
Source: Rummagene, which extracts columns of genes from supplementary tables. Genes are given as human symbols even where the study used another organism, and not in the table's order.

Column: 12864_2013_7028_MOESM7_ESM.xlsx-Top_10-Regulator
Caption: Reactome pathways are in Additional file 6. Gene set enrichment was performed using GenePattern [4**7**]  Additional file 7: Results of the GenePattern enrichment using ranked ordered expression. Gene sets included those curated from literature and overexpression was determined using GenePattern [4]. Gene membership and enrichment values are in the file. (XLSX 568 KB)
Genes (5): AIRE, EZH2, FOXO3, LIN9, RB1

Column: 12864_2013_7028_MOESM1_ESM.docx-1-Marker
Caption: CRC cohort studies have identified markers for classifying patient CRC tumors (Additional file **1**)  Additional file 1: Contains supplementary methods, supplementary tables, NGS read statistics, and the gp70 mutations and protein sequence. (DOCX 49 KB)
Genes (13): CA1, CD177, CDX2, CFTR, FRMD6, HTR2B, KRT20, MS4A12, MUC2, PLAAT4, SFRP2, SLC26A3, ZEB1

Column: 12864_2013_Article_7028.nxml--CT_Antigen
Caption: high tumor cell selectivity. We found that CT antigens with the highest expression in CT**2**  Potential CT26 T-cell tumor expression antigensCT137CT29CT111CT21CT102CT84CT129CT89CT96--
Genes (8): ATAD2, CEP55, CNOT9, DCAF12, KNL1, PBK, SPAG9, TTK

Column: 12864_2013_7028_MOESM6_ESM.xlsx-overlap_REACTOME_100-Unnamed_0
Caption: [43]; raw data were downloaded and processed through the computational workflow used for the CT2**6**  Additional file 6: Results of the GSEA gene set Reactome pathway enrichment, including Reactome pathway name, gene membership and FDR q-values. (XLSX 38 KB)
Genes (364): ABCE1, ABI1, ACAT2, ADH5, ADSS2, AHCTF1, AHCYL1, ALDH18A1, ANAPC5, ANLN, ANP32E, ANTXR2, ANXA2, ANXA3, ARHGAP11A, ARHGDIB, ARL6IP5, ARL8B, ASH2L, ASNSD1, ATP2B1, ATP5PD, AVPI1, AXL, BAZ1B, BCAT1, BCLAF1, BEX3, BMI1, BNIP2, BTF3, BUB1, BZW2, CALD1, CALM2, CALU, CAPG, CASP3, CAST, CAV1, CBFB, CBX3, CCN1, CCNA2, CCND1, CCT3, CCT5, CCT6A, CD44, CDC20, CDC50A, CDCA7, CDH26, CDK4, CENPE, CFDP1, CHCHD1, CHD4, CKAP2, CKAP2L, CKAP5, CKS1B, CNBP, COMMD3, COPS2, COPS5, CPOX, CRYZL1, CSDE1, CSE1L, CTCF, CTNNA1, CTSV, CUL3, CYP51A1, DBF4, DDR2, DDX1, DDX18, DDX21, DDX39A, DDX3X, DEK, DHX15, DHX9, DIAPH3, DLD, DNAJC7, DYNLRB1, DYNLT3, ECT2, EEF1B2, EEF1D, EEF1G, EIF2S2, EIF4A2, EIF4G2, EIF5, ELOC, EMG1, ENSA, EPRS1, ERCC1, EXOSC10, EXOSC8, EZH2, FADS1, FAR1, FGF7, FKBP3, FNTA, FOSL1, FOXM1, FRG1, FTSJ3, GDI2, GFM1, GLIPR1, GLO1, GRSF1, GTF2H1, GTF2H5, HARS1, HAX1, HDLBP, HEATR3, HIF1A, HINT1, HMGB1, HMGN1, HMMR, HNRNPC, HNRNPK, HNRNPR, HNRNPU, HSP90AA1, HSP90AB1, HSP90B1, HSPA4L, HSPD1, IARS1, IFRD1, ILF2, INCENP, IPO5, ITGB1, ITGBL1, KIF11, KIF20A, KIF23, KIF5B, KPNA2, KPNB1, LAP3, LARP4, LARS1, LGALS1, LIG1, LIN7C, LRPPRC, LSM14A, LSM2, LSM3, LUC7L2, LYAR, MATR3, MBNL1, MCM3, MCM4, MCM6, MCM7, MDM2, MED10, MORF4L2, MSH6, MTAP, MTHFD1L, MTHFD2, MYBBP1A, NAB2, NAP1L1, NARS1, NASP, NCAPD2, NCKAP1, NDE1, NDUFA5, NDUFS1, NDUFS5, NEDD4, NEK2, NIFK, NMD3, NMT1, NONO, NOP56, NPM1, NRAS, NSD2, NSUN2, NUP205, OCIAD1, OGA, ORC2, OTUD4, OXCT1, PA2G4, PABPC4, PAFAH1B2, PAIP2, PARK7, PCLAF, PCNA, PCNP, PDAP1, PDHA1, PDHB, PDIA4, PDIA6, PHPT1, PLA2G4A, PLA2G7, PNRC2, POLE3, POLR1D, PPID, PPP1CB, PPP3CA, PPP3R1, PPP4R2, PRC1, PRIM1, PRKAR2B, PRPF40A, PRPS1, PSAT1, PSIP1, PSMA3, PSMA5, PSMC2, PSMC4, PSMD1, PSMD12, PSMD2, PTP4A2, PTTG1, PWP1, QKI, RAB18, RABGGTB, RAD21, RANGAP1, RARS1, RBBP7, RBM17, RBM25, RBM28, RBM39, RBMS1, RCC2, RDX, RGL1, ROCK2, RPA1, RPL11, RPL14, RPL22L1, RPL24, RPL26, RPL27A, RPL30, RPL35A, RPL36AL, RPL5, RPL6, RPL9, RPS11, RPS18, RPS6, RPS8, RPS9, RRM1, RSL1D1, RTN4, SAE1, SAR1A, SCCPDH, SEMA3A, SERINC1, SET, SF3B1, SF3B6, SH3BGRL, SH3D19, SH3GLB1, SH3KBP1, SHCBP1, SHMT2, SLC3A2, SLK, SMC2, SMC3, SMC4, SND1, SNRPD1, SNX5, SPCS3, SPP1, SRP14, SRP19, SRRM1, SRSF7, SSB, SSR3, SSRP1, ST13, STIP1, STN1, SUPT16H, TAF15, TARDBP, TAX1BP1, TCEAL8, TCEAL9, TCOF1, TCP1, TFDP1, THOC7, TIPARP, TMED2, TMOD3, TMPO, TNFAIP2, TOMM70, TOP2A, TOP2B, TPM3, TPR, TPX2, TRA2A, TRIP12, TRNT1, TSN, TSR1, TUBB, UBA3, UBE2D3, UBE2S, UBR5, UGDH, UHRF1, UTP14A, VBP1, VDAC3, WDR43, WDR46, WWC2, XDH, XPO1, XPO5, XPOT, YBX1, YTHDC1, YWHAE
